Gene lists read by software from the paper's tables and supplementary files (Rummagene). Names were converted to human gene symbols, whatever the organism studied; row order is not kept.

Genes (616): QTGAL, ANKRD33B, WDR93, ZNF570, RSBN1L, PCDHGA6, RHD, HNRNPU, ACTC1, CCDC57, ANKRD50, JAKMIP2, LDB2, SYT14, UBE2D1, PCDHGA2, CTDSPL2, MYBL1, PIEZO1, TENT4B, PTPRJ, GOLGA6L9, PHF24, HTR7, PPEF2, NOL7, MBNL3, DTWD1, ZNF664, APPBP2, ITGB8, DYNLL2, KICS2, GRSF1, FRMD4A, ZEB2, RO60, SLAIN2, LRP2, C3orf70, PCDH11Y, ASH1L, DCLK1, RTF1, NANOS1, TMEM68, CEP290, CBLL1, CSRNP2, RASGEF1B, KIAA0319, ARMC2, XRN1, PCDHGB7, PEX1, UHMK1, ZNF160, FOS, IQCJ-SCHIP1, ZNF181, JUN, GOLGA8O, PCDHGA8, MAD2L1, PEAK1, TRIM9, LHX1, PIAS2, TEX2, EDC3, SCAPER, KIF13A, MYCBP, ZBTB38, ZNF367, NANOGNB, STXBP5L, NRK, PGR, ADGRL4, PTPN4, PCDHGC5, THBS1, HDX, HIVEP3, NDUFB5, KLHL28, TSHZ2, ZNF518B, TGIF1, PPP2CA, PRKACB, CEP15, APLP2, ZNF107, DCAF12, KBTBD2, REM1, KIAA1549, TMLHE, TOP2A, DYNC1LI2, GOLGA8J, ATP11A, BACH2, BTBD3, RBMS3, XIRP1, STK4, CHD9, SCHIP1, CDC42, SEC63, ABCA1, CTNNA3, PAK2, PSMA5, ST7L, SC5D, ARX, GABRB2, ZNF99, HIPK1, TET2, INO80D, HRNR, DVL1, COL11A1, ANK2, ATXN7, PAFAH1B1, PTK2, CEP83, NR5A2, ZNF572, FLT3, GPRIN3, ERMN, MDGA2, SOD1, MOB1B, WASHC4, ARNT2, RNF11, GDE1, GOLGA8R, OSR2, SPTBN1, MICAL2, TMF1, STX16, LRPPRC, PLCB1, LLGL1, USP6NL, DENR, FMR1, PCDHGB6, PDE4D, NDRG4, CEP85L, NDRG2, GOLGA8B, TAOK1, FAM133B, DMD, SDR16C5, FAM76B, ZRANB2, ZDBF2, TEDC2, GNB1, PXYLP1, TMED7, FLT1, NOTCH1, MEX3A, KIF3A, CTNNA1, EME1, THBD, P2RY12, SMOX, AXL, LPAR4, ZNF559-ZNF177, UBE3A, PTAR1, KCTD15, RICTOR, WASL, FKBP14, SHC1, EEF1AKMT2, TRAK1, MAP2, FCHO2, LAPTM4B, PRDM10, PPP2R3A, PCDHGA11, SORL1, PROSER1, GOLGA6L4, LYPLA1, ROCK2, SLC25A21, PPAT, COLEC10, WTAP, CBX1, SHOX, PHF6, DNAJC5, TNPO1, GFOD1, NPTX1, BNIP5, CSRNP3, PCDHB14, TRAF3, PCSK5, CDK6, FOXP1, PGAM1, HOXA13, TBX1, FGA, GAS2, PCDHGA9, PSMD12, TMX4, C9orf72, ROBO2, PCDHGB5, MCHR2, KCNQ5, NSMCE3, HIPK2, TNIK, OTUD1, RIPOR2, CLXN, TRMT10C, FBP1, TNFSF10, PFN2, CACNA2D1, ADCY1, PCDHGC4, PMP22, MEIS2, U2SURP, PRRG1, ZNF302, ZNF430, UBR1, CDCA7L, PDPR, SGCZ, MORN4, VPS54, PTPRD, RPRD1A, MACC1, SHC3, TCEANC, NPPA, PCDH11X, MCMBP, LMO4, YTHDF1, C17orf75, RUFY3, PPP1R1C, MAPK9, TMEM69, MMAA, GTF2E2, MAEA, TAP2, DCBLD2, CREBRF, ATAD1, ABI2, DHRS3, CXorf38, ZNF792, AASDHPPT, KLC2, AKIRIN2, PHKA1, PSPH, PTPRU, ZBTB34, SRPK1, HOXD10, PCDHGB3, HEG1, MREG, KCNA5, HM13, GULP1, SNX20, GOLGA8K, FUT8, TRIQK, CEBPZOS, CNOT4, MCL1, SDAD1, TSPYL1, DDIT4, TSPAN3, SLC25A3, STK24, PRKAA1, UGT2A3, RNASE11, CKB, RNF2, PRR23B, PGAP1, PFKFB2, PMS2, EIF4B, TRIM24, SIK2, DNAH9, ZNF677, CCT8, PCDHGA10, AZIN1, DPY30, TMEM33, ZNF177, PPM1L, SEPTIN11, MAST4, ASF1A, CNIH1, MGAT4A, SLITRK4, TCF12, MSL3, CAND1, MMUT, ZFAND3, TSPAN14, UBE2F, LY9, ATRX, AP2M1, PLCG2, PCDHGA12, CD209, PRKAR2A, OGA, ANAPC7, GPM6A, NAPB, ARL15, NEXMIF, DIS3, AKAP1, LRFN5, MFAP3L, FZD3, RUNX1, TMEM132D, FAM117B, ORAI3, CYCS, AEBP2, WDR47, GPSM2, CYP4A22, KPNA4, GPR37, ATPSCKMT, FAM222B, FBXO28, PCDH10, PWWP3B, RREB1, ZNF560, PRDM16, NDFIP1, RASSF3, MLLT10, ZNF714, ATXN1, PCDHGC3, PPP2R1B, ASXL3, RAD54B, ELOVL5, TXLNG, RFX7, DCP2, FBN2, ZNF844, CMYA5, SLC35F5, CLPX, FAHD2B, CAAP1, SMAD9, SCN3A, ZNF630, FPGT, KCND2, RASA3, PCDHGB4, WDR26, SRSF4, GABBR2, MAP9, TOP1, SSX2IP, NUBP2, TOLLIP, ARID4A, SMAD2, MEX3B, MIER3, TMCC3, FYB1, PCDHGA3, FOXP2, RASGRF1, AJAP1, HOXB2, MLIP, TIA1, ZEB1, TPD52, GOT2, H2AZ2, CASP3, SLC25A4, PRP4K, GPD1L, QKI, KCTD12, AAK1, IGFBP5, TMPO, GDF10, TEK, NEDD4L, TMCC1, PCDHGA4, SRSF1, AQP1, DLG5, URI1, ZNF280B, GRM1, MNT, WDR33, MED4, NUFIP2, FSBP, ZNF704, GLI2, ASCL1, STEAP2, EFCAB14, KBTBD8, HDAC2, CILK1, ZBTB20, RAP2C, AK3, ATP7A, ZNF507, EBF1, UBE2E3, KAT6A, SNTB1, CUL3, WNK3, CHFR, IGF1R, TMTC1, ETS1, PURB, SEPTIN6, UBR7, MYOCD, SLC1A2, HOXA9, HSF5, ANKRD13C, MAPK8, PSME4, FAM151B, SOCS2, SGIP1, TET3, PLXNC1, DDX3X, ATPAF1, LSM1, BAZ2B, GBP5, PDE4A, GFRA1, ZSCAN26, BNIPL, PURA, HARS2, UBR3, ZFP90, DSC2, PCDHGA5, NAPG, LYSMD3, GYPE, PTPRS, LRRN3, CPXCR1, EPM2AIP1, ARHGEF38, YWHAG, ATP2B2, MRPL50, CNTN1, SMARCA4, PDE3A, CANX, PCDH7, PRKD3, DCC, KMT5B, MEF2A, MAP3K7, USP49, CXCR4, CREM, GOLGA8N, NAA50, GMNC, MRPL42, RNF13, KDM7A, PCDHGA7, EEA1, BTG3, PCDHGB1, TP63, SLC9A2, CXADR, DRAM1, ATL2, TMEM170B, DIP2C, ITGA3, TRIM37, ABL2, SPOCK1, EIF4G2, TAF5L, PRTG, KLHL23, RPL22L1, PCDHGB2, BMPR1A, KIF1B, CLDND1, ANGPTL5, TMEM123, ADGRG1, BCL2, PPP2R5C, EIF3M, NECTIN3, GOLGA6C, PARD3B, TFEC, GABRA1, GALNT3, CEP19, SPICE1, TSLIG2, PCF11, PPARGC1B, THAP2, GOLGA8M, ELAVL2, CDH20, YWHAQ, CACNA2D2, LDHB, C5orf52, ROCK1, ADCYAP1R1, CISD1, LRCH2, LRP12, LCOR, GOLGA8H, TRIM71, AP1S2, OSCAR, ERBIN, PCDHGA1, DPYSL5, ARF6, ZNF678, TSPAN5, ZNF346, RP2, CEP128, TP53BP2
Column: Table1.xlsx-Target_mRNA_prediction-Unnamed_2

Genes (430): ZC3H12A, PAK5, MIDN, NFAT5, DHX15, GDE1, SMARCA4, USP6NL, PBXIP1, KIF5C, SLITRK4, GLCCI1, CTNNB1, MEX3B, KLF7, SRSF10, CNIH1, TNPO1, USP13, LRP12, SOCS7, USP49, FYB1, EBF1, QKI, ZBTB20, HNRNPU, STRBP, EYA3, DDX3X, TENT2, RSBN1L, ETS1, AZIN1, SIK2, HCN1, NOTCH1, TMF1, IQCJ-SCHIP1, FMR1, CUL3, TCF3, THBS1, TMEM200C, UBE2N, TXLNG, PTPRD, ELOC, SHROOM4, TMED10, SLC25A3, AP3M1, NRK, GABRB1, GABRA1, TSPAN5, B3GAT2, MDGA2, MGAT4A, CAND1, PRDM15, DCAF12, TOX, PGM2L1, KLC2, ATL2, NFIB, MYOCD, CANX, MEIS2, RAB18, FZD3, TOP1, CHD9, ATG4D, ANKRD50, ATP5MC3, PITPNA, ARL15, TSPAN14, ZNF804B, REV1, SYT14, PIEZO1, TAF13, KIF3A, TGIF1, KCND3, UBE2F, PDE4D, TMEM107, FUBP3, GRIN2A, AGPS, MFSD6, TCF12, ZFAND3, HIVEP3, MTMR2, LARP4B, MORN4, DNAJC5, NEGR1, TET2, SOX1, DPY30, TBX1, TNIK, TSPAN3, PFDN6, FAM168A, CAMK2D, AJAP1, RASGRF1, IGFBP5, MBD1, KMT2D, SPOCK1, ASH1L, CTTNBP2NL, HOMER1, VPS54, FOS, ZNF532, PTPRJ, KCTD15, PRDM10, PDE3A, KCTD16, PCF11, HDX, ZBTB34, EIF1, TNR, LSAMP, ZNF638, LHX1, HOXD12, PPARGC1A, KCNB1, AEBP2, BLOC1S5, DPP6, KDM3B, GDF10, ZNF470, BBX, MBNL1, DDIT4, JDP2, NUFIP2, GALNT13, MRPS25, CDK6, YWHAG, FBXO28, PAX2, GDI2, ECE1, XPO4, AGO3, MAPK8, DCC, CCND2, BMPR1A, ATP7A, RTF1, DPY19L1, ARID4A, IRAG1, CHD7, OTUD7B, MNT, CDS2, DMD, INO80D, DYNLL2, WDR26, ROCK2, LLGL1, MCFD2, NME7, USP24, PGGT1B, TM9SF4, EYA4, RBFOX2, FBN2, FOXP1, CTDSPL2, UBR3, PRKD3, LONRF3, U2SURP, CSNK1G1, EMX1, JAKMIP2, FAM76B, ANKRD13C, GJA9, KDM7A, MYCBP, PTPRU, SPRED1, SCN3A, PLXNC1, DUSP19, HMGCR, TPD52, NFIA, SHC3, APLP2, CLYBL, TRAF3, HS2ST1, PPP2CA, HEG1, EDC3, RNF11, STT3B, PCDH9, FAM110B, HDGF, GABBR2, KAT6B, FBXL16, WASHC4, LRRN3, HNRNPF, LRCH2, ANK2, NR5A2, EIF4B, HIPK1, PURA, SCN4B, STX7, CDH20, SLC23A2, CDH8, CYRIB, GLG1, DPYSL5, ZFX, ASXL3, IGF1R, SV2A, ATXN1L, PMP22, UBE2E3, CACNA2D2, GALNT7, CCT5, PSME4, GNB1, MEIOC, CADM1, DIP2C, MGA, JUN, STK24, SOX5, UHMK1, GLI2, ZBTB10, KBTBD2, TPM3, PRP4K, SEPTIN11, NXPH1, ELAVL2, NCOA2, TCF4, IDE, ZIC1, MAP2, ATXN1, HCN4, SOCS2, GNAL, CBFA2T2, FRMD4A, SRSF4, NPTX1, LRFN5, DNAAF9, STXBP5L, PRDM16, KPNA4, HTR7, ATRX, DAB1, ST8SIA3, KLHL23, ANOS1, ASF1A, AKIRIN2, SSX2IP, PURB, CSRNP2, ZC3H6, GABRA3, TMED7, TET3, LCOR, ZNF770, RUNX1, YWHAQ, TMEM132D, ENAH, TMCC1, BBC3, LMO4, GRM1, PDE4A, PHF6, SCAPER, MYLK, NEXMIF, CNOT1, KCTD12, SRSF1, KMT5A, KIAA1549, FBXL7, PRKCA, SPCS3, MSH6, MIER3, SCN1A, TRIM71, RAP1B, MYBL1, KIF13A, EIF4G2, ESRRG, PSPH, ATP2B2, AAK1, ARHGEF38, SEPTIN6, RBMS3, TMEM135, SLC24A4, ERN1, PROSER1, SCHIP1, ZNF367, NDRG2, ANK1, PTPRS, CKB, MPND, PPARGC1B, LANCL3, SLC25A16, FOXP2, YAF2, ARF6, PTAR1, ZEB2, TIA1, ZEB1, ATP11A, TSC22D2, WDR47, PRKAR2A, GALNT3, NYAP2, ITGB8, PCSK5, BAZ2A, MEX3A, DCBLD2, ATAD1, RLIM, ZNF385D, SIAE, KBTBD8, ADCYAP1R1, RORB, DTX3, ADGRG1, TFEC, GPR37, KIF26B, KLHL28, AP1S2, FOXO1, MLLT10, KTN1, ARRDC3, PTPRF, NOL7, NDRG4, HOXB2, ELOVL5, HOXA9, KAT6A, PTPN4, CSRNP3, TMPO, CACNA2D1, CECR2, SESN3, EMP2, HIPK2, KDM6B, BICD2, DVL1, RFX7, GOT2, SSPN, PCDH10, TAOK1, PCDH7, H2AZ2, DENR, BAZ2B, ELP4, FAT3, MARCHF7, AFF3, ARX, NECTIN3, DNM3, RASGEF1B, CILK1, GTF2A1, ROCK1
Column: Table1.xlsx-Target_mRNA_prediction-Unnamed_4

Genes (1325): UBE2J1, HSPA8, SMAD1, BUD23, ELK4, WDR64, PCDHA4, TAOK3, LIMA1, MUC17, BTN3A1, SUMF1, MECP2, IRF9, SLC24A4, KPNA3, GDF11, SAMD12, CEP126, YTHDC1, WEE1, GXYLT1, ZNF217, STK11, LAMA3, TNC, PLEKHO2, USP32, FAM199X, EEIG1, C2orf69, MYCL, PDCD1LG2, ARHGEF10, TYW5, CCND2, KIAA0513, URI1, RBMS1, MXD1, HYDIN, WFS1, USP6, ANKFY1, PCDHA9, RAB5B, FAT2, PPP6C, SERTAD2, VLDLR, GIT2, KCNJ10, FGF5, SORL1, HBP1, COX8C, NRIP3, MAP3K13, EMSY, SNTB2, KIAA1191, AKTIP, PGM2L1, C21orf58, SULF1, ASXL3, FURIN, PCDHA2, RXFP1, OGA, NOL4, CAMTA1, KAT2B, PTPRO, SSH2, IL1RAP, ARID4A, BRWD1, KRT23, SPRED1, PRRG1, NRP2, TBX3, ZFPM2, SOBP, KLK7, CTSK, PTGR3, CEP120, DRD1, SYTL4, GPAM, PDLIM5, EPB41L5, RELL1, CSGALNACT1, NACC2, STYX, CDC25A, IKBIP, SRPK1, AAK1, SAR1B, DPYSL5, USP28, ANKRD52, PSD3, MMP3, LASP1, AP3D1, RSRP1, PRR11, LIF, OXR1, KIF23, INTS6, DMRTA2, EFCAB14, TWF1, XIRP2, EPHB4, UTP14C, MEX3D, TMEM25, RB1CC1, PRICKLE3, SLITRK3, FAF2, MAT2B, SERPINB8, FOXK2, TSHZ3, CORO2B, SZT2, FBXO31, ZBTB9, ANKRD17, TMEM100, FZD3, WDFY2, BTBD10, IQSEC2, FGF4, RNASEL, ZBTB21, C2CD2, F2R, SFXN5, TMCC3, BCL2L15, FBXO48, SS18L1, DENND10, CBLN4, TMEM9B, KCNE4, ADAMTS5, GABPB1, SLMAP, PRDM10, PAX6, CDCA7, SGMS1, SSX2IP, WNT9B, MXI1, HAPSTR1, RASSF2, RNH1, PCMTD1, FYCO1, SCAMP2, FER, SCN2A, COMMD6, IL6ST, SPSB4, YPEL4, CARNMT1, KLF11, CRYBG3, RPS6KA1, PPP3R1, SETD2, LPP, CPOX, CPEB3, TRAPPC10, GOLPH3, DUSP2, ITCH, PPM1A, REL, ATP1A2, RPF2, JAZF1, EGR3, TMEM138, NIN, BHLHE41, ZRANB1, TNKS2, AGFG1, KMT2C, TRIP10, TMUB2, PKNOX1, ABT1, PTH, OLFM3, ERI1, SERP1, SLC45A4, MSR1, FAM117B, CNTNAP3, EPHA5, SMOC1, IPO9, CYBRD1, BTG2, KLHL2, LRIG1, CYP20A1, RSBN1, NABP1, GPATCH2, ZDHHC1, PANX2, RANBP6, SUSD6, AGA, BAHD1, NR4A2, RAB11FIP4, THBS2, MINDY2, CACNB4, KPNA4, FEM1C, PTPN3, PCDHAC1, B2M, YES1, FBXL22, PRR15, ATP12A, CDH24, ZBTB18, MICA, RMDN3, USP46, PLPPR5, SMOC2, LYST, ADAMTSL5, SCN2B, BICD2, ANKRD33B, TMEM265, RHOC, PKD1, TTPAL, STK11IP, OCRL, TRPV6, ITPRIPL2, REPS2, TIAM1, DMTF1, PAPOLB, SH2D5, TOPORS, CC2D1A, AGFG2, PAFAH1B1, RGMA, OSTM1, CMKLR1, ZNF652, TMEM64, NFE2L2, PTPRD, TMX3, PPP1R21, MYO10, DCUN1D1, PXK, SAMD8, ATXN1L, NMUR2, SLCO1C1, YPEL2, CAMK2D, SINHCAF, U2SURP, WNK3, FBXL3, SEMA5A, DGKE, AFG1L, LIMK1, AK4, CCSAP, DERL2, VANGL1, FNDC3B, TP73, SLC33A1, TNRC6B, ATL3, BLTP3A, CD69, SERF1A, PLXDC2, MAST3, CERS2, ARHGEF11, FIBIN, MTMR3, CLXN, PFN2, CEP43, NPAS3, KCNB1, PCDHAC2, ARID4B, ELAVL2, TENT5C, FXR1, RASL11B, NR2C2, GKAP1, ZNF362, ADAT2, SLC25A27, UBAP1, MAP3K1, ST8SIA2, SLAIN2, HMGA2, TMEM50B, NSL1, PCDH15, EPS15L1, EREG, JRKL, C9orf40, PPP2R2A, AEN, SOS1, CTSA, NFAT5, ZSCAN20, TNS1, ARHGEF3, FRMD4B, RNF6, NPLOC4, SRPK2, HIF1A, RPS6KA5, GPR137B, RBSN, ZNF510, PHIP, RNF24, CNTNAP3B, MID1, RAB22A, SYT17, BCR, TET1, ADGRL3, NTRK3, HMGB3, FAM8A1, ULK1, FJX1, ARHGAP1, RBL1, RETREG2, NDEL1, RAP2C, RRP15, TRAPPC14, ANKH, TBC1D2, SLITRK4, TIMP2, VPS26A, TANC1, TSG101, FCHO2, GPR63, TBC1D8B, MTF1, TRDN, PAFAH1B2, GRAMD1A, SERF1B, SPACA4, FIGNL1, CDC23, ABCD2, MAP3K14, METAP1, DEDD, HMGB2, CYP2U1, MAGI3, ASB1, CNGB3, ESR1, ATG7, FAM53A, E2F2, EPHA4, HAS2, CDC40, BBIP1, AMER2, PLAGL2, SPRY4, ABHD5, SCAMP5, RAX, RBBP7, PDK3, INHBA, STRIP2, PCDHA5, SP8, LAMP3, KMT2B, CREB5, SEMA7A, GAB1, TMCC1, PIK3R1, RIMBP2, MAP3K5, GNS, EGR2, RNF217, DPH6, JAK1, STX6, CEP97, TLE4, MYCN, MAPK8, MFN2, ORMDL3, FAT4, DAB2, GOLGA1, SLC16A7, DGKH, SKI, TP53INP1, TGFB1I1, MMAA, LAPTM4A, ZNF597, CAPN15, RPS6KA4, CBFB, CD36, ARHGAP35, CHRM2, LAMP5, MYNN, SDC2, AHRR, RABEP1, MAP3K8, DSTYK, ZBTB41, CLEC4D, EZH1, MPDZ, TNFSF11, JPT1, CHP2, AJUBA, HDAC4, RAB3B, RCOR1, TAOK1, PHAF1, DAZAP2, E2F1, ZFP91, ENTREP2, AKAP5, NFIC, GTPBP10, ZNF264, HMBOX1, PLEKHM1, OTUD4, NCEH1, RUBCN, ZNF532, PTPDC1, AKAP11, SLC36A1, HPS5, RAPGEFL1, MVK, BRMS1L, GID4, RCAN3, IKZF4, TASOR, GK5, TAFA1, PCDHA3, PEAK1, POLR3G, MYF5, ZBTB8A, NTRK2, TBCEL, SPATA1, C6orf120, PCDHA10, GNPDA2, NANOS1, AMIGO2, MDM4, CREBRF, KATNAL1, MRPL43, CAAP1, SHOC2, UBE3C, ZBTB6, CRY2, NFIB, MAP3K3, RASA2, PPP1R15B, MFAP3L, CHAF1A, PRRG4, USP24, MAPRE1, WDFY3, SRCIN1, CDC37L1, IGF2BP1, TNFAIP1, DNAJC16, CLIP4, CHD9, PDE3B, EIF4E2, SLC39A6, FOXJ2, MAP7, TGFBR2, SRGAP3, RASD1, PRDM6, REST, EGLN1, XIAP, FLT1, NAPEPLD, MYO19, RGMB, SLC31A2, COQ2, PLEKHA3, RRAGD, ENTPD7, CNRIP1, ELK3, FAM3C, NHLRC3, C3orf70, NR4A3, PDZD11, AHNAK, CNN1, IFIT5, RAB8B, PNPLA4, TSKU, HEG1, UBR1, GBP3, TUSC2, UNC80, C3orf38, LCOR, TET3, GPR137C, PLSCR4, SMAD7, GIGYF1, IQSEC1, APBB2, CIT, ARHGEF18, NCOA3, CROT, SLC40A1, IRF1, RASGEF1A, ANKRD50, DCUN1D3, ZNFX1, RNF128, PGP, COL19A1, SMIM14, ITGB8, PHTF2, TMEM123, YOD1, TFAM, SRGAP1, SLC5A3, ZFYVE26, FAM13A, GPC6, FAXC, RAD17, THRA, ENSA, USP53, LTV1, LDLRAP1, PBXIP1, TMEM267, ACIN1, PON2, PTGFRN, CNOT7, EIF4H, PTPN21, CENPQ, PURB, ZNF780B, ATXN1, VCPKMT, F2RL2, PSD, ALX4, TADA2B, C6orf141, RUFY2, CFL2, KIF13A, PKMYT1, CAPS2, PCDHA13, NCKAP5, ZFP28, ST3GAL1, MAP10, MFSD8, SSH1, VASH2, PBLD, MMP24, UBE2B, REV3L, S1PR1, MCM3, PARD6B, ARMC8, RAB12, MMP2, SESN2, EIF5A2, AVL9, TMBIM6, MCF2L, WDR33, SLC46A3, KLHL15, MOG, RGL1, PCDHA1, HECA, RND3, CACUL1, ANKRD29, DORIP1, RCCD1, UBASH3A, NAGK, ELOA, SLC24A2, COX7A2, ZBTB47, STAT3, TRIM36, TTR, RACGAP1, GINS4, CCND1, CCNG2, KIF5A, SNTG1, CHD5, CBX5, SMIM13, KBTBD8, NEDD4L, ABL2, PDGFRA, SLC30A7, IGSF10, PPP2R3A, UXS1, SAMTOR, ARHGAP24, VASP, MTCL2, YTHDF3, PTPRJ, MCC, COA1, ZDHHC9, SPTY2D1, STXBP5, CDIN1, CADM2, SLC49A4, FOXJ3, SIK1, NEK9, ARSL, CABLES1, SMAD5, CSRNP3, DYNC1LI2, TM2D2, BTBD7, RORA, RBM12B, GPR6, RPS6KA2, MAP3K12, ZC3H12C, UBASH3B, LDLR, NEURL1B, ZXDA, CNOT12, SLC67A2, TMEM127, PPP1R12B, IL25, TMEM242, GON4L, LIAS, SLC6A9, TANC2, TCF4, FGF12, SUCO, ZBTB33, HTR2A, NETO2, ZNF202, MRPL19, PPP6R3, PHC3, FRMD6, SLC35F3, GBF1, NEUROG1, PSG3, MKRN1, CCSER2, ERAP1, ZDHHC21, REEP3, TMEM168, BECN1, GABRA1, TRIP11, PRRX1, NR2C1, ZNF704, IL17RD, FNIP2, TRAF4, SLC4A8, ZNF236, UNKL, CSDE1, RARB, DPYD, LRRC55, FRMD4A, SLC11A1, ZBTB7A, ARHGEF28, RB1, AFF4, PBX3, SHTN1, MASTL, DUSP8, SOCS6, ITGA4, RBL2, GNB5, SKIL, ST6GALNAC6, ENTPD4, MS4A14, HP1BP3, PDGFRB, PTHLH, NPAT, SFMBT1, PDRG1, LZIC, DDX5, CMTR2, TNFSF13B, ANKIB1, KLF12, COIL, LMO3, C11orf58, LYPD6, SASH1, KPNA2, CCDC71L, SYT10, LHX6, FGD5, TMED5, UEVLD, F2RL3, NBEA, KLHL28, EDA2R, PUDP, SH3TC2, ZNF280B, ROCK2, TBC1D20, RETREG3, HAUS8, NOTCH2NLA, PCDHA6, FBXO21, ST6GALNAC3, DLGAP1, NPAS2, ZDHHC8, RNF2, VDAC1, FAS, NIBAN2, NUP35, NAV2, PHLPP2, BAMBI, CAMK2N2, SNX8, NXF1, ATAD2, ACTR1A, MRGPRX3, SNX12, FAM13C, UBE2D1, SFR1, ABHD2, PPP1R1C, TGM2, MKNK2, EPHA7, RGS4, ZBTB20, UBE2W, L3MBTL3, LPGAT1, KLHL20, AGTPBP1, FGD1, FAM168A, RNF13, MYLIP, PGBD5, MAP3K2, ZNF417, ZNF25, NRBP1, KLF3, ARHGAP26, RPGR, SOX4, FGD4, DPYSL2, SLC17A7, SQSTM1, SRSF2, TRIM37, PPP4R3B, STARD8, PAM, PLS1, MCHR2, PTPRT, ACBD5, CRIPT, ZNF2, ERBB3, KIF26B, UTP23, SIKE1, MYO5B, MCTP2, ATG14, LRP8, ETV1, KLF10, TPRG1L, EEA1, COA5, FNBP1L, SUSD1, DHRS12, CLEC12B, RNASEH2B, PAPOLA, C2CD4A, ZNF827, CDKN1A, KMT5B, AGO1, BMP2, RRM2, PRR14L, CERCAM, CBX1, NUFIP2, SOWAHC, PAG1, CAPRIN2, SLC29A2, MYCT1, ACSL4, ZBTB4, BEST3, PPP1R3B, TBC1D15, ATXN7L1, GUCY1A1, FBXO28, PPARD, TBC1D17, CEP170, CYBB, RAB11FIP5, LPIN1, WDCP, PPARA, LUZP1, ITFG1, ZNF805, GABBR2, PKIA, CXCL14, TCF7L1, TBC1D9, MCL1, CREB1, ARL4C, BMPR2, PKN2, SNX21, PXDN, RILPL1, UBE2Q2, KLF9, DDIAS, GPR26, NHSL3, EXPH5, SLC2A4, CARD8, OTUD1, DENND5B, KIAA1671, BNC2, YWHAQ, UGCG, FSD1L, SLC12A3, GOSR1, PEX5L, BTG3, CCL1, IPO7, PLEKHM3, CEP128, ZNF512B, XRN1, VSX1, SEC22C, NAA50, CDC5L, AIFM2, WNK1, SH3PXD2A, CRK, PLAG1, HS3ST5, ADGRD1, PCDHA8, APP, MTA3, FASTK, DNM1L, NAA30, CYP26B1, CNOT6L, C9orf72, RASGRF2, APCDD1, SCN3A, TMTC1, ATG16L1, OSR1, SMAD4, STK17B, MYT1L, TCEAL7, CTDSPL2, IPMK, CCDC68, DNAJC27, KIF3B, NKIRAS1, ZNF367, EGLN3, USP3, DENND11, PANK3, ENPP5, DNAJB9, CRIM1, CLOCK, SGTB, MAPK4, AKAP13, CYB561D1, CLEC12A, GALNT10, DOK6, NTN4, TIGAR, PITPNA, KRT10, AREL1, MIDN, ZNF107, ANKRD13C, RUNX3, RBM41, SH3GLB1, WDR37, PCDHA11, FAM227A, AP1G1, DCTN6, PFKP, PRCP, PTGDR, PTGS1, ARL1, NDNF, HCN4, ZNF148, FBXO11, MYO5C, SALL1, POGK, SLC22A23, POLQ, MBD5, KCNQ2, PCDHA12, COL4A3, RPS6KA6, PFKFB3, BCL2L11, EAF1, SLITRK2, TXLNA, STC1, RAB30, CERS6, ENTPD5, SALL3, TTC39C, PTPN4, ABCA1, RORC, ITPKB, GLIS3, HECTD2, ZNF445, NRG3, HOOK3, MAPK1, PRND, FGL2, CALD1, DCBLD2, EIF4G2, ISM1, TRIM3, HLF, PIP4K2A, MOSMO, AMPD3, CD274, SEMA4B, NR2C2AP, MED12L, PCBP2, AP2B1, LRRC20, SACS, MAVS, DDHD1, ARAP2, ERC1, NIBAN1, SESN3, DOCK4, CNOT4, ATE1, ADAM9, ABI1, RRAS2, CMPK1, WWP2, ANO6, ABCA10, PREX1, LHFPL2, ZNF561, RAPGEF4, CELSR2, UNK, PPP6R2, LRCH1, SIRPA, SMAD6, PXYLP1, PRR16, RASL12, SLC4A4, SLC25A36, TMEM131L, SPOPL, ATG2B, LRP1B, E2F3, XRRA1, KCNJ8, AKT3, LGI2, KCNK10, BNIP2, NFE2L1, IKZF2, DLEC1, FOXA1, SCD, SLC16A6, PCDHA7, MKLN1, EIF4A2, ACADSB, TRIM8, SLC41A1, BTBD9, TAGAP, MIMS1, FXN, LRPAP1, SHANK2, SCN1A, KANSL1L, PURA, GMCL1, MAPK9, FOXL2, FANCD2, TSC22D2, UBR5, USP31, PKD2, MAP3K20, TENM1, CNOT6, ZHX2, MSTO1, KIF14, CCP110, TMEM132B, BCL11B, FNBP4, VEZF1, PLXNA1, EPGN, COL4A2, NR2E3, WDR36, GCA, DNAL1, OSM, MAPRE3, B3GALT2, BMP8B, BICC1, DDX46, NRSN1, STK38, PHF1, RAB11FIP1, MTURN, RAB10, MICU3, COL4A1, FKBP5, FNDC3A, M6PR, MYO1D, RNF38, RNF11, TXNIP, SH3BP5, FBXL5, DIP2A, RLIM, OSBPL5, TNFRSF21, CCSER1, VPS53, ARHGAP12, BBX, ZFYVE21, AFF1, MICOS10-NBL1, LONP2, SNX9, ABCG4, TBL1X, NPM1, LHX8, FAM117A, DSG4, UBXN2A, ARSJ, TSPAN9, NEUROG2, INO80, ZFYVE9, PDPR, ZNF800, SART1, PLCB1, FMNL3, HESX1, FAM219B, CHIC1, HIBCH, MED17, PAK5, MINK1, COX7A2L, MAP3K9, KLHL36, SNX16, E2F5, SIRT5, GLO1, ISM2, CAMTA2, NFATC2IP, HYCC2, FEM1B, GGCX, BTN3A2, RAPH1, SYT16, DCUN1D5, ZFAND4, PAF1, HARS1, FRS2, MRTFB, KDM2A, VEGFA, F3, DPY19L3, NIPA1, KIRREL1, NTNG1, TMEM167A, TNRC6C, SLC16A9, ADARB1, CXCL6, DLC1, P2RX4, KMT2A, ZC3H7B
Column: Table1.xlsx-Target_mRNA_prediction-Unnamed_8

Genes (174): FAM117B, SIRPA, SGTB, ST8SIA2, DNAL1, SH2D5, NPLOC4, RHOC, STC1, CAPN15, EGR2, HOXB13, OSM, VSX1, RASA2, CCNG2, DOK6, EDA2R, PTPN4, SLC29A2, MARCHF8, RUFY2, FSD1L, ZNF827, ST6GALNAC6, TBC1D10C, CDC23, FBXL5, TP73, TBC1D17, CORO2B, DOCK4, AGFG2, ORMDL3, DYNLT5, SLC30A7, CNOT6L, WDFY2, RETREG3, DERL2, CALD1, ARMC8, ZBTB9, VANGL1, ANKRD9, PDLIM5, ARL5A, PDE1B, IKZF4, MIDN, ANO6, FZD3, SFXN5, NHLRC3, PKD1, USP32, SAMD12, SEMA7A, ACER2, MYO5B, ZNF2, GAD2, PCMTD1, STRIP2, MMP24, PKD2, ETV1, NKIRAS1, TRAPPC14, SRCIN1, TAOK2, ATXN7L1, PLSCR4, SLC2A4, UBE2J1, PRRG1, UEVLD, TOLLIP, NRIP3, GDF11, C6orf120, CCDC71L, SYTL4, PHF6, OXR1, ABCA1, UCP3, SNX8, HCN4, ZBTB18, FAT4, CENPQ, ITGA4, HTR2A, TNKS2, NUP35, ULK1, FBXO48, PTPN3, ABHD5, MED12L, BAMBI, KDM2A, RGMB, TRPV6, TMED8, RAB11FIP5, ZBTB33, C2CD2, DORIP1, GPR63, KCNK10, GIT2, SLC16A9, LZIC, FLT1, SMAD1, TMEM127, CC2D1A, PGM2L1, HAUS8, E2F3, EGLN3, PPP1R3G, FRZB, STK11, HLF, CNOT7, CD69, USP6, TMEM245, RASL11B, KLF11, CRY2, CBX8, FGD4, MINK1, ARHGAP35, ATG2B, LDLRAP1, RSRP1, RNF150, APCDD1, L3MBTL3, DENND11, CCSER2, MOSPD2, TRIP11, ABCG4, CAMK2N2, ZDHHC1, HBP1, TSR1, NTN4, CDC40, ZFPM2, COX7A2L, U2SURP, ZDHHC8, STK38, CXCL8, NIN, ATP1A2, FJX1, GPR6, PRR15, WFS1, FEM1C, ISM2, SACS, BICC1, SLC16A6, ZBTB8A, SIK1
Column: Table1.xlsx-Target_mRNA_prediction-Unnamed_10

Genes (71): RIMS3, CASZ1, FNDC3A, MIA3, PLEKHA2, RALGAPA1, ARF4, FOXP1, RSBN1L, PAIP1, KMT2C, ATXN1, MIER3, VAPB, UBE2J1, FOS, MYLIP, KIF16B, ATAD2B, HNRNPA3, PPP3R1, IGF2BP2, PDCD10, WDR47, CBFB, MYBL1, FBXO28, TCF7L2, TOX, RAB1A, PHF2, EIF5A2, CDKN1B, ETS1, SBK1, SUN2, PPP6C, VGLL4, SHANK2, DCUN1D1, CD4, GABRA1, AMMECR1, YWHAG, DYRK1A, INSIG1, GPBP1, NLK, ERBB4, IRF2, CREBZF, TLNRD1, ARK2N, STYX, ETV3, ANKHD1, RFX7, ATOSA, POGZ, AXIN2, TMCC1, MIDN, NAP1L5, PRDM2, IRX5, TCF12, ANKIB1, HECTD2, HMBOX1, ZNF385A, ECPAS
Column: Table1.xlsx-Target_mRNA_prediction-Unnamed_13

Genes (611): IGDCC4, PANK3, OSTM1, CHD7, SEC24B, MYBL1, AQP3, KCNA1, PRDM1, MEGF9, DLG2, NCAM1, ACVR2B, PCDHAC2, FBXO47, LRRTM2, ANXA3, TRABD2B, CMTM4, DCAF12, RNF4, MMD2, AADAC, FMR1, HDLBP, CAMK1D, KDR, GAB1, ENTPD7, C18orf54, STAT2, TMSB15B, MAPK10, ZNF385A, DCUN1D4, RIT2, SATB1, PPDPFL, ITGB3, SEC24C, CYP1B1, EML6, CT45A5, ATOSA, ARHGEF7, RSBN1L, ZNF83, MRAP2, STYX, CLGN, MON2, SLC10A7, CPEB3, GNB1, SLC2A13, HMBOX1, MASTL, KLF7, TRAF3IP2, AIDA, SLC16A6, PAF1, PTPRM, TOX, C11orf87, PROM2, NOVA1, UGT2B15, GNB3, ZMYM2, GPM6A, RAB1A, CDON, SLITRK5, SLAIN2, URI1, SPPL3, SESN3, PCDHA10, ANKS1B, DENND1B, RORB, CYLD, BRWD1, ONECUT2, CD8A, PDZRN4, CASP3, IRX5, MRPS7, CSTF2T, SLITRK6, ZNF615, KLHL18, CCT5, GLS, TCF7L2, PLSCR4, MARF1, SOCS3, PCDH11Y, PPARGC1A, GTF2B, SYBU, NDST3, GPATCH2L, PCDHA3, PDCD10, CD47, MAT2A, DDX42, CCDC18, TMEM25, MIA3, AGPS, AKAP5, COL6A5, ABCA8, FBXO28, KIAA0586, CLDN12, SYCE2, RGS8, KIAA1549L, SEC62, FHIP2A, OSBPL3, FNDC3A, MAGI1, MIDN, TFG, KCNK2, PMEPA1, NAA25, FOXN2, CRHBP, AJAP1, USP49, HOXC10, ACADM, CAMTA1, TGOLN2, ZNG1A, BCL2L11, KIF16B, FANCD2, NIPA1, SNX4, RBM18, TP53BP2, ARID1A, ANKRD12, CREBZF, WNK3, GPBP1, ANKRD10, PLCXD3, PAIP2, CEP70, HSPA8, PRUNE1, ABHD3, SEMA3C, C16orf82, KMT2A, PGGT1B, MRE11, PIEZO2, CHFR, ECPAS, PCDHA4, NRK, MYO10, ZC3H13, KLC1, GOLGA1, RIMS3, CNPY2, NRG1, RNF20, VGLL4, DGKH, REV3L, YWHAG, TBXT, UBN2, MAN2A1, ZFP90, SLC25A21, SPTBN1, EOGT, TMCC1, GDF9, XIRP2, NAP1L5, NIPBL, DCUN1D1, HTT, PCDH11X, ZNF275, PCDHA6, KRT81, AGO4, CDK19, CASR, PCDHA9, TCF12, ATXN1, CXCL12, CCDC126, SUN2, RFX7, RETREG1, ERCC4, PCDHA8, TAF9B, TUB, MYLIP, HNRNPA0, ARHGAP42, SPATS2L, ZFHX3, SHLD2, RFX3, ZFPM2, GBX2, MSL2, POLR3E, SNCA, GABRG1, CCN1, KLF3, ZNG1B, ZNF624, ENAH, TLE3, ZBTB5, USP6NL, CDK8, SYT10, CNR1, DYNC1LI2, TMEM167A, PAIP1, ITIH5, CLDN11, ZNG1E, RPS3, TLNRD1, COX15, LHFPL2, DPH6, PDS5A, RUNX2, ASPA, NDFIP1, SLC30A6, PRAMEF14, IL17RB, ZNF25, ARAP2, ZNF595, CCDC148, PCDHA1, FXN, NBPF3, DIRAS3, ADIPOR1, BMERB1, CREBL2, APAF1, MED1, NAV3, ATP2B3, GABRA1, MEX3A, FIGNL2, BMF, RBM24, PDCD6IP, TDRP, SKP1, ZNF3, CTTN, TMEM132B, PLXDC2, ANGPTL2, VEZF1, GRB10, DMRT3, KIF20A, MBD2, SEPTIN14, SLC45A3, HLA-F, TBC1D22B, NTF3, LRRCC1, GALNT3, PPP3R1, TRPS1, GUCY1A2, PHACTR4, SPART, RDX, TMEM132C, CFHR5, IGF2BP2, BBS4, ZFP30, DICER1, HNRNPH3, ERI2, RNF44, ZFYVE16, PDLIM2, PRICKLE2, ASB4, C4orf33, MPZL1, NANOS1, SLC6A9, PTPRR, CTDSPL2, HIPK2, MDM2, BICDL1, L3MBTL1, RGS6, CD4, PLEKHA2, LGI2, MPRIP, FNIP2, ZBTB20, EVI2A, PCDHA13, VAPB, NIPAL4, CHORDC1, C22orf39, SAR1A, BRD1, FAT2, GLMN, LIFR, AGTPBP1, RASSF8, WDR77, PIK3R1, KBTBD11, FGF14, KSR1, TMEM237, PRKAA2, RANBP2, DNAJC6, C3orf70, ITPRID1, PITPNM2, AMMECR1, LYPLA1, LRP10, NYAP2, PLPP3, ERBB4, CRKL, KIT, PRKAB2, ZNF704, ATP1B1, SNRNP48, MRAP, ZFAND5, MGAT4A, CACNB4, NLK, TDRKH, COBLL1, BEND4, PRRC2B, PCDHA7, ZNF547, CDKN1B, HEXIM1, NUFIP2, CUX2, ZNF93, STK24, ZNF74, PCDHA2, KCNH8, ITPR2, MIER3, GRIK1, YTHDF3, PCMTD1, CDH2, CLIC2, IFIT2, WDR47, SYNCRIP, NCKAP5, ZKSCAN8, SBK1, STOX2, IFRD1, DDIT4, STK38L, PTPRZ1, ADAM17, CAVIN4, ZNF629, USP27X, SLC26A3, RFX8, CLRN1, NFATC3, PTBP3, STN1, HIPK1, ANKIB1, DBT, CARF, GPD2, SLC25A46, ESR1, GALNT18, ETS1, ETV3, SLC4A7, CLVS2, MARK1, DPP8, PSAP, TAOK1, ADHFE1, APOLD1, NSMCE4A, ESYT1, TGS1, ZFP36L2, SLC6A4, OLA1, SVIP, RALA, CDV3, PKDCC, CTCF, RAB14, SH3PXD2B, EIF5A2, MYOD1, IPO5, PALM2AKAP2, SEMA6D, C6orf118, MAGEL2, DYRK1A, MAP4K5, SRD5A3, LRRC19, KPNA1, MCMDC2, TSPAN13, ERMN, ST8SIA1, SERPINB2, STMN1, CD164, SLC40A1, NGRN, SOX10, DIRAS2, CAVIN3, WSB2, ZBTB41, ATAD2B, CRX, ANKRD52, CCP110, SOD2, CBFB, FBN2, BCL2L14, LRFN2, NFYB, PCDHA11, CASZ1, PLPPR1, GJC3, PRDM2, UBE2J1, PPP2R2A, PRSS37, SCD5, PRAMEF13, LUZP2, PAFAH1B2, ZNF652, FRY, CT45A10, SANBR, SLC4A4, SNCB, CEP41, INA, SHANK2, LRRN1, GTF2E1, POGZ, BRWD3, ZNF91, IL1RAP, CCSAP, ANKHD1, THBS1, C2CD4A, PDIK1L, CNKSR3, KBTBD8, ETS2, RALGAPA1, PGPEP1L, EMX2, CDKN2AIP, C6orf120, CALM1, SGIP1, PCDHA12, BEAN1, ADAM22, RECK, PLXNC1, KCNH1, AGFG1, NXPH1, DLD, C6, SLC25A37, RIGI, RNPS1, DCAF7, FERMT2, CXCL11, KPNA2, ZNG1F, FOS, ANTXR2, KCNQ3, RBP2, ARHGEF38, EIF3J, AP3B2, DEPDC4, A4GNT, TNRC6C, BBC3, GNAI3, CYREN, RREB1, ZNF181, KANK4, WDR35, PRDM11, SMARCA5, CDKN2B, IRF2, NDUFA1, ASB7, RAB18, GCNT1, TUBA1A, PTPN4, CYP4X1, LDHAL6B, KHDRBS2, CLDND1, CFAP161, HLTF, SNAP29, CPNE8, PPP4R2, PARP9, GALC, VASH1, FKTN, TMEM165, TSC22D3, ARF4, HECTD2, UBE2V1, ACTC1, TRPC3, CHSY1, PCDHAC1, MAP4K4, RAB3GAP2, NFATC2, PCDHA5, FAM222B, BCHE, NAP1L1, PLCL2, GRM1, BCL11B, ALDH16A1, MTMR6, MAPK8, SOX11, LBR
Column: Table1.xlsx-Target_mRNA_prediction-Unnamed_14

Genes (248): SHTN1, ZNF652, MYO10, FAM199X, TIMP2, AGFG1, RREB1, PDE3A, FRY, SRSF2, NDST3, H3-3A, PTS, CNOT2, EMX2, TNRC6C, ADAM22, CCN1, ZNF385A, MYEF2, YTHDC1, PLEKHA6, OXA1L, PAIP1, IKZF4, DKK2, GRM1, INSYN2B, PCDHA2, PTPN3, TMSB15B, CXCR5, CASZ1, GALNT18, BCL2L11, BMI1, FRAT2, PDIK1L, MED1, LHX8, SHISA9, IRF2, MOSMO, PHACTR4, LRRC14, SH3BP4, FOS, PCDHAC2, BEND4, PDZRN4, CDH4, RBM24, HECTD2, ZC3H6, PLD5, TRPS1, ZFPM2, MITF, PLPPR1, PPP2R5E, ZFAND5, PCDHA4, BRWD1, CHD8, LUC7L3, RND2, UBE2N, KDSR, SPATA2, PCDHA12, PLCL2, DMRT3, URI1, FAM120A, QKI, MEX3A, MYLIP, MIER3, HEG1, PIK3R1, GPBP1, MAGI1, FOXP2, ATAD2B, DNAL1, AGFG2, BBC3, CRKL, PCDHA3, GPR12, EIF4E3, PHF12, ATXN1, ELP4, PCDHA10, MTERF1, LLPH, PTBP3, SOCS1, DGKH, PPP6C, PKIA, SMARCA5, PTPMT1, CNOT6, NRK, SLC25A37, SESN3, CLVS2, PDGFA, PLCXD3, NIPBL, IGF2BP2, AP3M1, MSL1, SOX11, MPRIP, DBNL, PURA, HNRNPA3, WDR47, GPR22, EIF1, SOCS3, KANSL1, BCL11B, SEC23IP, SNX29, ELK4, BMERB1, AIDA, ARHGAP42, AMMECR1, SLC40A1, CASP10, KPNA1, CTCF, PCDHA13, DYNC1LI2, PCDHA9, FOXN2, TIPARP, CTIF, CD4, GTF2B, EIF3J, TRABD2B, VAPB, IPO7, POGZ, FAM110B, LYSMD1, MARCKS, SLC16A6, FBN2, BEAN1, OIP5, CDKN1C, PCDHA8, TLE3, AMIGO1, CDH2, RGS17, RNF44, LRRC34, IGF1, ETS2, RFX3, MAPK10, NFAT5, NLK, HOOK3, DDIT4, MARF1, LIFR, TOX, TFG, PCDHA11, CHSY1, SPTSSA, ZBTB37, HNRNPA0, MLLT6, COMMD3-BMI1, TMCC1, HNRNPH3, HIPK1, PRR14L, ITGB3, TIMP3, LRFN2, WDR37, ARHGAP28, TCF12, PCDHA5, SRSF7, VTI1A, CAMK1D, FAM167A, GNAI3, MON2, SYT10, STX1B, FNDC3A, KSR1, RNF4, TTBK2, MEIS1, RIMS4, PCDHA1, FIGN, NANOS1, PAK1, SEC62, TBC1D19, COL4A4, USP49, PCDHA6, TMEM132B, SOCS7, TERF2, TCF3, WASF2, AGO4, PEG3, HMBOX1, PNO1, SNCB, GATA4, PCDHA7, MIDN, DCAF7, CAND1, THBS1, ZSWIM4, NBEAL1, TRPM3, CDC5L, NSUN4, RUNX2, SRCIN1, ANAPC16, NIPAL4, FOXP1, CYP7B1, CMTM4, PCDHAC1, KIF16B
Column: Table1.xlsx-Target_mRNA_prediction-Unnamed_16

Paper: PMC11903756 (part 1 of 5)
